Paper: PMC5270341
Source: Rummagene, which extracts columns of genes from supplementary tables. Genes are given as human symbols even where the study used another organism, and not in the table's order.

Column: 13073_2017_399_MOESM4_ESM.xlsx-Blad1-Gene; 13073_2017_399_MOESM3_ESM.xlsx-Sheet1-HGNC_Symbol
Genes (66): BZW2, AGR2, ARL4A, TAFA2, TMEM196, ALG14, USP15, FERD3L, CNTN3, TMEM106B, AGR3, MEOX2, LRRC72, GXYLT2, TLCD4-RWDD3, SHQ1, ITGB8, AHR, COXFA4, AGMO, SNX13, DPY19L2, CRPPA, FOXP1, RWDD3, SNX7, TLCD4, PTBP2, VWDE, SCIN, SOSTDC1, CNN3, TWIST1, F3, GPR27, PDZRN3, RYBP, BCAR3, PPP4R2, DNTTIP2, SRGAP1, PPM1H, ABCD3, DGKB, MON2, ROBO2, DPYD, EIF4E3, RXYLT1, PHF14, PRPS1L1, PROK2, ABCA4, ZNF717, ARHGAP29, TSPAN13, AVPR1A, ANKMY2, POLR1F, EBLN2, THSD7A, MACC1, GCLM, SLC44A3, HDAC9, ETV1
